Paper: PMC11080313
Gene lists read by software from the paper's tables and supplementary files (Rummagene). Names were converted to human gene symbols, whatever the organism studied; row order is not kept.

Column: 12885_2024_12327_MOESM2_ESM.xlsx-Sheet1-Supplementary_Table_S1_The_list_of_glycometabolism_and_lipid_metabolism-related_genes
Genes (655): ABCA1, ABCA12, ABCA2, ABCA3, ABCA4, ABCB1, ABCB11, ABCB4, ABCC2, ABCC8, ABCD1, ABCD4, ABCG1, ABCG2, ABCG5, ABCG8, ABHD5, ACACA, ACACB, ACAD8, ACAD9, ACADL, ACADM, ACADS, ACADSB, ACADVL, ACAT1, ACAT2, ACE, ACLY, ACOX1, ACSF3, ACSL4, ACTB, ADA, ADH1B, ADIPOQ, ADIPOR1, ADIPOR2, ADK, ADRB2, ADRB3, ADSL, AGK, AGL, AGPAT2, AGPS, AGXT, AHCY, AHR, AKR1A1, AKR1B1, AKT1, AKT2, ALB, ALDH1A1, ALDH2, ALDH3A1, ALDH3A2, ALDH3B1, ALDH4A1, ALDH5A1, ALDH6A1, ALDH7A1, ALDH9A1, ALDOB, ALG1, ALOX12, ALOX12B, ALOX15, ALOX5, ALOXE3, ALPL, AMACR, AMPD1, AMPD3, ANGPTL3, ANGPTL4, ANGPTL8, ANO10, APBB1, APOA1, APOA2, APOA4, APOA5, APOB, APOC1, APOC2, APOC3, APOE, APOH, APP, APRT, AR, ARG1, ARSA, ASAH1, ASAH2, ASL, ASS1, ATP5F1A, ATP7B, AUP1, B2M, BAAT, BCHE, BCKDHA, BCKDHB, BCS1L, BDNF, BGLAP, BHMT, BLTP1, BLTP2, BLTP3A, BLTP3B, BMP6, BSCL2, BTD, C3, CA5A, CALCA, CASR, CAT, CAV1, CBS, CCL2, CCR6, CD36, CD4, CERK, CERT1, CES1, CETP, CFH, CFTR, CH25H, CHKA, CIDEA, CIDEC, CLCNKB, CLN3, CLOCK, CNR1, COG2, COMMD1, COMT, COQ8A, COX10, COX4I1, COX5A, CP, CPS1, CPT1A, CPT2, CRAT, CRP, CS, CSF2RA, CSF2RB, CTH, CUBN, CUL3, CYCS, CYP11A1, CYP11B1, CYP11B2, CYP17A1, CYP19A1, CYP1A1, CYP1A2, CYP1B1, CYP21A2, CYP24A1, CYP26A1, CYP27A1, CYP27B1, CYP2A6, CYP2B6, CYP2C19, CYP2C8, CYP2C9, CYP2D6, CYP2E1, CYP2J2, CYP2R1, CYP3A4, CYP3A5, CYP3A7, CYP46A1, CYP4A11, CYP4F2, CYP4F22, CYP4F3, CYP4V2, CYP7A1, CYP7B1, DDC, DEGS1, DGAT1, DGAT2, DGKE, DHCR7, DHFR, DIO1, DLD, DMGDH, DNM1L, DPAGT1, DPP4, DPYD, DYRK1B, ECHDC1, ECHS1, ECM1, EDN1, EHHADH, ELN, ENPP1, EPHX1, EPHX2, ERLIN1, ERLIN2, ESR1, ETFA, ETFB, ETFDH, ETHE1, F2, FAAH, FABP1, FABP12, FABP2, FABP4, FABP5, FABP6, FADS1, FADS2, FAH, FAM3A, FAM3B, FAS, FASN, FBN1, FBP1, FDFT1, FGF21, FGF23, FGFR1, FH, FIG4, FITM2, FLAD1, FMO3, FTO, G6PC1, G6PD, GAA, GALC, GALK1, GALNT2, GALT, GAMT, GAPDH, GATM, GBA1, GBA2, GCDH, GCG, GCK, GCKR, GGT1, GH1, GHR, GHRL, GK, GLA, GLB1, GLDC, GLUD1, GLUL, GM2A, GNAS, GNPAT, GNPTAB, GOT2, GPD1, GPIHBP1, GPT, GPX1, GPX4, GSR, GSS, GSTM1, GSTP1, GSTT1, GUSB, H2AC18, HADH, HADHA, HADHB, HAMP, HBB, HCFC1, HEXA, HEXB, HFE, HIBCH, HIF1A, HILPDA, HJV, HK2, HLCS, HMGCL, HMGCR, HMGCS2, HMOX1, HNF1A, HNF4A, HPD, HPRT1, HRAS, HSD11B1, HSD11B2, HSD17B10, HSD17B4, HSD3B7, HSP90AA1, HSPG2, ICAM1, IDH1, IDH2, IDUA, IGF1, IGF2R, IGFBP1, IGFBP3, IL10, IL1B, IL6, ILRUN, INS, INSR, IRS1, IRS2, ISCU, IVD, KCNJ11, KHK, KL, KRAS, LBR, LCAT, LDAF1, LDAH, LDHA, LDLR, LDLRAP1, LEP, LEPR, LIPA, LIPC, LIPE, LIPG, LMBRD1, LMNA, LPA, LPCAT1, LPIN1, LPIN2, LPL, LPXN, LRP1, LRPPRC, LTC4S, MAOA, MAPK1, MAT1A, MB, MC4R, MCCC1, MCCC2, MCEE, MCOLN1, MGAM, MGLL, MLXIPL, MLYCD, MMAA, MMAB, MMACHC, MMADHC, MMUT, MPO, MPV17, MSMO1, MT-ATP6, MT-ATP8, MT-CO1, MT-CO2, MT-CO3, MT-CYB, MT-ND1, MT-ND2, MT-ND3, MT-ND5, MTHFD1, MTHFR, MTOR, MTR, MTRR, MTTP, MVK, NAGLU, NAGS, NAMPT, NAT2, NDUFB11, NDUFS1, NDUFS2, NDUFS4, NDUFV1, NEU1, NFE2L2, NOS2, NOS3, NPC1, NPC1L1, NPC2, NPPA, NPY, NQO1, NR1D1, NR1H2, NR1H3, NR1H4, NR1I2, NR1I3, NR3C1, NR3C2, NSDHL, OGDH, OPA3, OTC, PAH, PC, PCCA, PCCB, PCK1, PCK2, PCSK9, PCYT1A, PDE5A, PDHA1, PDHX, PDK4, PDP1, PEMT, PEX1, PEX10, PEX12, PEX14, PEX19, PEX2, PEX3, PEX5, PEX6, PEX7, PGM1, PHKA2, PHYH, PIK3C2A, PIK3CA, PIK3CB, PIK3CG, PIK3R1, PIKFYVE, PKM, PLA2G10, PLA2G1B, PLA2G2A, PLA2G4A, PLA2G5, PLA2G6, PLA2G7, PLIN1, PLIN2, PLIN3, PLIN5, PLPP1, PLPP3, PLTP, PMM2, PNLIP, PNP, PNPLA1, PNPLA2, PNPLA3, PNPLA8, PNPO, POLG, POMC, PON1, POR, PPARA, PPARD, PPARG, PPARGC1A, PPIG, PPP1R15B, PPT1, PRDX1, PRKAA1, PRKAA2, PRKAB1, PRKACA, PRKAG2, PRKAG3, PRKAR1A, PRL, PSAP, PTEN, PTGS2, PTH, PTPN1, PTS, PYGM, PYY, QDPR, RBP4, REN, RETN, RFTN1, RORA, RRM2B, RXRA, RYR1, SAR1B, SCAP, SCARB1, SCARB2, SCD, SCO1, SCO2, SCP2, SDHA, SDHB, SEC14L1, SEC14L2, SEC14L3, SEC14L4, SEC14L5, SEC14L6, SECISBP2, SELE, SERPINA1, SERPINA3, SERPINE1, SFTPB, SFTPC, SGPL1, SHBG, SI, SIRT1, SIRT6, SLC12A1, SLC12A3, SLC16A1, SLC17A5, SLC19A1, SLC19A3, SLC22A5, SLC25A13, SLC25A19, SLC25A20, SLC25A4, SLC27A1, SLC2A1, SLC2A2, SLC2A4, SLC34A1, SLC37A4, SLC4A1, SLC5A2, SLC7A7, SLCO1B1, SMPD1, SMPD2, SNCA, SOAT1, SOAT2, SOD1, SOD2, SPHK1, SPP1, SRD5A2, SREBF1, SREBF2, STAR, STARD10, STARD13, STARD3, STARD4, STARD5, STARD6, STARD7, STARD8, STARD9, STAT3, SUCLG1, SULT1A1, SUOX, SURF1, TAFAZZIN, TANGO2, TAT, TCF7L2, TF, TFR2, TFRC, TGFB1, TKFC, TLR4, TM6SF2, TNF, TNFSF11, TP53, TPI1, TPK1, TPMT, TRMT10A, TTPA, TTR, TYMS, UCP1, UCP2, UCP3, UGCG, UGT1A1, UGT1A10, UGT1A3, UGT1A4, UGT1A6, UGT1A7, UGT1A8, UGT1A9, UNC119B, UPB1, USF1, VCAM1, VCP, VDR, VEGFA, VKORC1, XDH

Column: 12885_2024_12327_MOESM5_ESM.xlsx-Sheet1-Supplementary_Table_S4_The_list_of_differential_GLRGs
Genes (303): ABCA1, ABCA2, ABCA4, ABCG1, ABCG2, ABHD5, ACACA, ACACB, ACAD9, ACADM, ACADVL, ACE, ACLY, ACOX1, ACSL4, ACTB, ADA, ADH1B, ADIPOR1, ADIPOR2, ADK, ADRB2, AGK, AGL, AGPAT2, AGPS, AHCY, AHR, AKR1A1, AKR1B1, AKT1, ALDH1A1, ALDH2, ALDH3A1, ALDH3A2, ALDH3B1, ALDH4A1, ALDH5A1, ALDH6A1, ALG1, ALOX5, ALPL, AMPD3, ANGPTL4, ANO10, APOC1, APOE, APP, APRT, ASS1, ATP5F1A, ATP7B, AUP1, B2M, BCHE, BCKDHB, BCS1L, BGLAP, BMP6, C3, CALCA, CAV1, CD4, CES1, CLOCK, COQ8A, COX10, COX4I1, COX5A, CP, CPT1A, CRAT, CS, CSF2RA, CTH, CYP17A1, CYP27B1, CYP2D6, CYP2J2, CYP4V2, DEGS1, DGAT2, DHCR7, DHFR, DLD, DNM1L, DPAGT1, DPP4, DPYD, DYRK1B, ECHDC1, EDN1, EHHADH, EPHX1, ERLIN2, ESR1, ETFA, ETHE1, FAAH, FABP4, FABP6, FADS1, FADS2, FAM3A, FAM3B, FASN, FBN1, FBP1, FDFT1, FGFR1, FH, FITM2, FLAD1, G6PD, GALC, GALK1, GALNT2, GAPDH, GCDH, GLB1, GLDC, GM2A, GNAS, GNPTAB, GOT2, GPIHBP1, GPX1, GPX4, GSR, GSTP1, GUSB, HADHB, HFE, HIF1A, HILPDA, HK2, HLCS, HMGCL, HMGCR, HMOX1, HNF1A, HPRT1, HRAS, HSD11B2, HSD17B10, HSD17B4, HSD3B7, HSP90AA1, ICAM1, IDH1, IDH2, IGF1, IGFBP3, IL1B, IRS1, IRS2, KCNJ11, KRAS, LCAT, LDAH, LDHA, LDLR, LDLRAP1, LIPA, LIPG, LMBRD1, LMNA, LPCAT1, LPIN2, LRPPRC, MAOA, MAT1A, MB, MCCC1, MCCC2, MGLL, MLXIPL, MLYCD, MMAA, MMACHC, MMADHC, MMUT, MPV17, MSMO1, MT-ATP8, MT-ND5, MTHFD1, MTRR, MVK, NAMPT, NDUFS1, NDUFV1, NEU1, NFE2L2, NPC2, NQO1, NR1D1, NR1H2, NR1H3, NSDHL, OGDH, PC, PCCB, PCK2, PCSK9, PCYT1A, PDE5A, PDHX, PDK4, PDP1, PEMT, PEX10, PEX14, PEX19, PEX3, PEX5, PGM1, PHKA2, PHYH, PIK3CB, PIK3R1, PIKFYVE, PKM, PLA2G10, PLA2G7, PLIN3, PMM2, PNP, PNPLA3, PNPLA8, PNPO, POR, PPARA, PPARD, PPARG, PPP1R15B, PPT1, PRDX1, PRKAB1, PRKACA, PRKAR1A, PRL, PTGS2, PTPN1, PYGM, PYY, QDPR, RRM2B, RXRA, SAR1B, SCAP, SCARB1, SCD, SCO2, SCP2, SDHB, SEC14L1, SEC14L2, SEC14L6, SECISBP2, SERPINA1, SERPINE1, SGPL1, SIRT6, SLC16A1, SLC19A1, SLC25A13, SLC25A19, SLC25A4, SLC2A1, SLC2A4, SLC37A4, SLC7A7, SMPD1, SNCA, SOAT1, SOD1, SOD2, SPP1, SREBF1, SREBF2, STARD10, STARD3, STARD4, STARD5, STARD7, STARD9, STAT3, SUOX, TFR2, TFRC, TKFC, TNF, TP53, TPI1, TRMT10A, TYMS, UCP2, UGCG, USF1, VDR, VEGFA, XDH

Column: 12885_2024_12327_MOESM6_ESM.xlsx-Sheet1-Supplementary_Table_S5_The_list_of_227_prognostic_GLRGs
Genes (219): ABCA4, ABCG1, ABHD5, ACACB, ACAD9, ACADM, ACADVL, ACLY, ADA, ADIPOR2, ADK, ADRB2, AGK, AGL, AGPS, AHCY, AHR, AKR1A1, AKR1B1, AKT1, ALDH2, ALDH3A1, ALDH3A2, ALDH3B1, ALDH4A1, ALDH6A1, ALG1, ALOX5, ALPL, AMPD3, ANO10, APOC1, APOE, APRT, ASS1, ATP7B, AUP1, BCHE, BCKDHB, BCS1L, C3, CALCA, CAV1, CD4, COX10, COX4I1, CP, CPT1A, CRAT, CS, CSF2RA, CYP27B1, CYP2D6, CYP2J2, CYP4V2, DEGS1, DGAT2, DHCR7, DHFR, DLD, DPAGT1, DPYD, DYRK1B, EDN1, EHHADH, EPHX1, ERLIN2, ESR1, ETHE1, FAAH, FABP4, FABP6, FADS2, FAM3A, FASN, FBP1, FDFT1, FGFR1, FH, FITM2, FLAD1, G6PD, GALC, GALNT2, GAPDH, GCDH, GLB1, GLDC, GNAS, GNPTAB, GOT2, GPIHBP1, GPX1, GPX4, GSR, HADHB, HFE, HK2, HMGCL, HMGCR, HNF1A, HPRT1, HRAS, HSD11B2, HSD17B10, HSD17B4, HSD3B7, HSP90AA1, ICAM1, IDH1, IGF1, IGFBP3, IL1B, IRS1, IRS2, KRAS, LCAT, LDAH, LDLR, LDLRAP1, LIPG, LPCAT1, LPIN2, LRPPRC, MAOA, MB, MCCC1, MCCC2, MGLL, MLXIPL, MLYCD, MMAA, MMADHC, MTHFD1, MTRR, MVK, NAMPT, NDUFS1, NDUFV1, NEU1, NPC2, NQO1, NR1D1, NR1H2, NR1H3, NSDHL, OGDH, PC, PCCB, PCSK9, PCYT1A, PDP1, PEMT, PEX10, PEX19, PEX3, PEX5, PGM1, PHKA2, PHYH, PIK3R1, PKM, PLA2G10, PLIN3, PMM2, PNPO, POR, PPARA, PPP1R15B, PPT1, PRKAB1, PRKACA, PRL, PTGS2, PTPN1, PYGM, PYY, QDPR, SAR1B, SCAP, SCARB1, SCO2, SDHB, SEC14L1, SEC14L2, SECISBP2, SERPINA1, SERPINE1, SGPL1, SIRT6, SLC16A1, SLC25A13, SLC25A19, SLC2A1, SLC2A4, SLC37A4, SMPD1, SNCA, SOAT1, SOD1, SOD2, SREBF1, SREBF2, STARD10, STARD3, STARD4, STARD5, STARD7, STARD9, SUOX, TFRC, TKFC, TNF, TP53, TRMT10A, UCP2, UGCG, VDR, VEGFA
